Source: Rummagene, which extracts columns of genes from supplementary tables. Genes are given as human symbols even where the study used another organism, and not in the table's order.

Genes (8): CD14, CD68, MMP14, MMP2, MMP3, MMP8, MMP9, MRC1
Column: ADVS-6-1900195.nxml--Primer
Caption: Zonula occuldens‐1 (ZO‐1)Occludin (OCLN)MMP2MMP3MMP8MMP9MMP14CD14CD68CD11bTNF‐alphaCD206Beta‐actin

Paper: PMC6548952
